Paper: PMC10627673
Source: Rummagene, which extracts columns of genes from supplementary tables. Genes are given as human symbols even where the study used another organism, and not in the table's order.

Column: medi-102-e35680.nxml--Characteristics
Caption: Multivariate Cox proportional regression analysis showed that IL-8 expression level (HR = 2.334, 95%CI: 1.595–3.41**6**)  Effect of relevant characteristics on MTRR based on multivariate Cox regression analysisHRGenderAgeMMP9IL-1CXCL8CRP
Genes (5): HR, CXCL8, CRP, MMP9, IL1B
